Paper: PMC8935846
Gene lists read by software from the paper's tables and supplementary files (Rummagene). Names were converted to human gene symbols, whatever the organism studied; row order is not kept.

Column: 12958_2022_Article_926.nxml--Genes
Caption: The significant DEGs were confirmed by RT-qPCR. The primers (Table **1**)  Primers used for RT-PCRGAPDHCREB3L3NPR1TRPC6ATP1A4ADRA1DCACNA1DDANPITX2ALK7CCL4VEGIIL21RTGFβ2TSLPOPGOX40TNFCLCF1CCL26CCR4
Genes (19): ACVR1C CCR4 CCL4 ATP1A4 TNFRSF4 TRPC6 GAPDH TSLP CCL26 TNFRSF11B IL21R ADRA1D CLCF1 TNFSF15 NPR1 CREB3L3 TNF CACNA1D PITX2
